Gene lists read by software from the paper's tables and supplementary files (Rummagene). Names were converted to human gene symbols, whatever the organism studied; row order is not kept.

Genes (234): A1BG, ACD, ADARB2, AHSG, ALG5, AMBP, AP5M1, APOA1, APOA2, APOA4, APOB, APOC1, APOC2, APOC3, APOC4, APOD, APOE, APOF, APOH, APOL1, APOM, ASH1L, ATRN, AZGP1, BMS1, BNC2, BTD, C1QA, C1QB, C1QC, C1R, C1RL, C1S, C2, C4BPA, C4BPB, CASR, CBARP, CBLB, CD14, CD40LG, CD44, CD5L, CDC5L, CDCA2, CENPE, CETP, CFB, CFHR1, CFHR2, CHST4, CHST9, CIITA, CNDP1, COPG2, CPN2, CUL1, CYP21A2, DACT3, DDX51, DHX34, DMRT1, DOCK2, DPM3, ECM1, EID1, EIPR1, ENAM, EPHA2, ERF, ERVMER34-1, F13B, FAN1, FAT3, FBLN1, FBN3, FCMR, FCN2, FCN3, FEM1B, FETUB, FHAD1, FHOD1, FLOT2, FMN2, FN1, FNIP2, FRYL, FTCD, GCN1, GFI1, GLRB, GP1BA, GPX3, GREM1, HABP2, HACE1, HBB, HECW1, HERC2, HERC3, HGFAC, HIPK1, HLF, HMCN1, HNF4A, HNRNPK, HRG, HSDL2, HYDIN, IGF2, IGFBP3, IGK, IGLL1, INPP5D, IRS2, IRX5, ITIH1, ITIH2, ITIH3, ITIH4, ITPR3, JCHAIN, JMY, KAT5, KDM7A, KIF1A, KLKB1, KMO, KNG1, LAMB1, LAMP5, LBP, LCAT, LCOR, LHX4, LPA, LPIN1, LUM, MANF, MARK1, MASP1, MBL2, MCM9, MMP28, MRS2, MTA1, MTX3, MUC16, MYH10, MYH9, MYO5C, NALCN, NAV3, NBR1, NCOA3, NEK2, NOD2, NUAK1, OLFM4, OPHN1, ORM1, PADI3, PARD3, PCCB, PCID2, PEBP1, PHEX, PI4KA, PIN4, PLCB1, PLD5, PLTP, POLI, PON1, PPBP, PRAG1, PRDM5, PRG4, PROC, PROS1, PROZ, PRPH2, PSME4, PZP, RASIP1, RBAK, REV1, RFC1, RGS8, RLF, RPIA, SAA1, SAA2, SAA4, SALL2, SCN2A, SELENOP, SELL, SERPINA1, SERPINA10, SERPINA3, SERPINF1, SERPINF2, SHBG, SLC25A6, SLC2A4RG, SMG5, SMYD2, SOS1, SPMAP2, SRCAP, STK3, SYDE2, TBR1, TERT, TET1, THRB, TLE2, TSEN2, TTC27, UGT8, UHRF2, UNC79, VWF, WHAMM, WWOX, XDH, XIRP2, XPNPEP1, YAP1, YLPM1, ZACN, ZGRF1
Column: 42255_2024_1185_MOESM2_ESM.xlsx-ST2_Nomeclature_of_438_proteins-Unnamed_1; 42255_2024_1185_MOESM2_ESM.xlsx-ST3_Protein_clusters-Unnamed_1; 42255_2024_1185_MOESM2_ESM.xlsx-ST5_Linear_mixed_models-Unnamed_1; 42255_2024_1185_MOESM2_ESM.xlsx-ST6_Age_sex_related_proteins-Unnamed_1; 42255_2024_1185_MOESM3_ESM.xlsx-fig2e-protein; and 5 more

Genes (386): A1BG, A2M, ABCA10, ABCA12, ACD, ACTBL2, ADAMTS12, ADARB2, ADIPOQ, AFM, AGPAT4, AGT, AHSG, AK4, ALG5, AMBP, ANKS1A, ANKUB1, AP5M1, APCS, APIP, APOA1, APOA2, APOA4, APOB, APOC1, APOC2, APOC3, APOC4, APOD, APOE, APOF, APOH, APOL1, APOM, ARHGAP33, ARHGEF15, ASH1L, ATAD2B, ATP13A5, ATRN, ATXN2L, AZGP1, B4GALT2, BCHE, BMS1, BNC2, BRD10, BTD, C15orf61, C16orf46, C1QA, C1QB, C1QC, C1R, C1RL, C1S, C2, C22orf31, C3, C4A, C4BPA, C4BPB, C5, C6, C7, C8A, C8B, C8G, C9, CA1, CASR, CBARP, CBLB, CCDC181, CCDC54, CD14, CD44, CD5L, CDC5L, CDCA2, CENPE, CEP290, CES2, CETP, CFB, CFD, CFH, CFHR1, CFHR2, CFI, CFP, CHST4, CHST9, CIITA, CLEC3B, CLU, CNDP1, CNOT12, COL4A5, COPG2, CP, CPB2, CPN1, CPN2, CRTAC1, CSRNP2, CST3, CUL1, DACT3, DDX51, DHX34, DIXDC1, DLAT, DMRT1, DNAJC25, DOCK11, DOCK2, DPM3, DPYSL5, DST, ECM1, EID1, EIF4G2, EIPR1, EML6, ENAM, EPHA2, ERF, F10, F11, F12, F13B, F2, F5, F9, FAM13A, FAM32A, FAN1, FAT3, FBLN1, FBN3, FBXL19, FBXL20, FCMR, FCN2, FCN3, FEM1B, FETUB, FGA, FHAD1, FHOD1, FIGNL2, FLOT2, FLVCR1, FMN2, FN1, FNIP2, FRYL, FTCD, GAPDH, GARNL3, GASK1B, GC, GCK, GCLM, GCN1, GFI1, GIGYF2, GLRB, GP1BA, GPIHBP1, GPLD1, GPX3, GSN, HABP2, HACE1, HBB, HECW1, HERC2, HERC3, HGFAC, HIPK1, HLF, HMCN1, HNF4A, HNRNPK, HP, HPR, HPX, HRG, HSDL2, HYDIN, IGF2, IGFALS, IGFBP3, IGLL1, INPP5D, IRS2, IRX5, ITGAE, ITGAL, ITIH1, ITIH2, ITIH3, ITIH4, ITPR3, JCHAIN, JMY, KAT5, KDM7A, KIF1A, KLHL15, KLKB1, KMO, KNG1, LAMB1, LAMP5, LBP, LCAT, LCOR, LGALS3BP, LHX4, LOC102723407, LPA, LPIN1, LRG1, LUM, LYZ, MAMDC2, MAN1C1, MANF, MARK1, MASP1, MATCAP2, MBL2, MBTPS1, MCM9, MMP28, MRPL19, MRPL45, MRPS34, MSI1, MST1, MTA1, MTX3, MUC16, MYH10, MYH9, MYO18A, MYO5C, NAALADL2, NALCN, NAV3, NBR1, NCOA3, NEK2, NOD2, NUAK1, OLFM4, OPHN1, OR5AU1, ORM1, ORM2, PADI3, PARD3, PARP14, PCCB, PCID2, PCYOX1, PEBP1, PF4, PGLYRP2, PHEX, PHLDB2, PI4KA, PLCB1, PLD5, PLG, PLTP, POLI, PON1, PPBP, PRAG1, PRDM5, PRG4, PROC, PROS1, PROZ, PRPH2, PSME4, PZP, RASIP1, RBAK, RBP4, RETSAT, REV1, RFC1, RGS8, RLF, RPIA, SAA1, SAA2, SAA4, SACK1H, SALL2, SAMD9L, SCAPER, SEC31B, SELENOP, SELL, SEMA4D, SERPINA1, SERPINA10, SERPINA3, SERPINA4, SERPINA5, SERPINA6, SERPINA7, SERPINB5, SERPINC1, SERPIND1, SERPINF1, SERPINF2, SERPING1, SHBG, SI, SIRT7, SLC25A18, SLC8A2, SMG5, SMYD2, SOS1, SPATA31G1, SPMAP2, SPTBN5, SRCAP, ST3GAL6, ST8SIA1, STK11IP, STK3, SUV39H1, SYDE2, TAS1R3, TBC1D2B, TBC1D31, TBR1, TCHHL1, TET1, TF, TGFBI, THBS1, TLE2, TMEM185A, TMEM198, TMEM71, TOPBP1, TRPC4AP, TSEN2, TTC27, TTN, TTR, UGT2B11, UGT8, UHRF2, UNC79, USP20, USP45, USP7, VTN, VWF, WHAMM, WWOX, XDH, XIRP2, XPNPEP1, YAP1, YLPM1, ZACN, ZGRF1, ZNF177, ZNF268, ZNF397, ZNF436, ZNF789, ZNF879
Column: 42255_2024_1185_MOESM2_ESM.xlsx-ST2_Nomeclature_of_438_proteins-Unnamed_2

Genes (50): ACD, AHSG, AMBP, APOA4, APOB, APOC1, APOC4, APOH, APOL1, APOM, CD5L, CIITA, CYP21A2, ERVMER34-1, FBLN1, FBN3, FHOD1, FN1, FNIP2, GFI1, GREM1, HBB, IGF2, IGFBP3, IGLL1, ITIH1, ITIH3, JMY, KIF1A, KLKB1, LBP, LCAT, LUM, PCID2, PON1, PPBP, RASIP1, SAA1, SCN2A, SELENOP, SELL, SERPINA1, SERPINF1, SERPINF2, THRB, TSEN2, UGT8, UNC79, VWF, XPNPEP1
Column: 42255_2024_1185_MOESM2_ESM.xlsx-ST8_Protein-trait_in_discovery-Unnamed_1; 42255_2024_1185_MOESM2_ESM.xlsx-ST9_Protein-trait_in_validation-Unnamed_1; 42255_2024_1185_MOESM2_ESM.xlsx-ST10_Cox_hazard_models-Unnamed_7; 42255_2024_1185_MOESM2_ESM.xlsx-ST10_Cox_hazard_models-Unnamed_14; 42255_2024_1185_MOESM2_ESM.xlsx-ST10_Cox_hazard_models-Unnamed_21; and 12 more

Genes (14): ACD, APOB, APOM, CIITA, FN1, GFI1, IGF2, IGFBP3, ITIH3, JMY, KLKB1, RASIP1, SERPINA1, UGT8
Column: 42255_2024_1185_MOESM2_ESM.xlsx-ST11_Drug_targets-Unnamed_1

Genes (12): APOB, APOC1, APOC4, FBLN1, FHOD1, FN1, GFI1, LBP, PON1, SERPINA1, SERPINF1, SERPINF2
Column: 42255_2024_1185_MOESM2_ESM.xlsx-ST12_Top_22_important_proteins-Unnamed_1; 42255_2024_1185_MOESM2_ESM.xlsx-ST19_Peptide_information-Unnamed_3; 42255_2024_1185_MOESM7_ESM.xlsx-fig6b-protein; 42255_2024_1185_MOESM7_ESM.xlsx-fig6c-protein; 42255_2024_1185_MOESM8_ESM.xlsx-fig7b-Protein

Genes (221): A1BG, ACD, ADARB2, AHSG, AMBP, AP5M1, APOA1, APOA2, APOA4, APOB, APOC1, APOC2, APOC3, APOC4, APOD, APOE, APOF, APOH, APOL1, APOM, ASH1L, ATRN, AZGP1, BMS1, BNC2, BTD, C1QA, C1QB, C1QC, C1R, C1RL, C1S, C2, C4BPA, C4BPB, CASR, CBARP, CBLB, CD14, CD40LG, CD44, CD5L, CDC5L, CDCA2, CENPE, CETP, CFB, CFHR1, CFHR2, CHST4, CHST9, CIITA, CNDP1, COPG2, CPN2, CUL1, CYP21A2, DACT3, DHX34, DMRT1, DPM3, ECM1, EID1, EIPR1, ENAM, EPHA2, ERF, ERVMER34-1, F13B, FAN1, FAT3, FBLN1, FBN3, FCN2, FCN3, FEM1B, FETUB, FHOD1, FLOT2, FMN2, FN1, FNIP2, FRYL, FTCD, GCN1, GFI1, GLRB, GP1BA, GPX3, GREM1, HABP2, HACE1, HBB, HECW1, HERC2, HERC3, HGFAC, HIPK1, HLF, HMCN1, HNF4A, HNRNPK, HRG, HSDL2, HYDIN, IGF2, IGFBP3, IGK, IGLL1, INPP5D, IRS2, IRX5, ITIH1, ITIH2, ITIH3, ITIH4, ITPR3, JCHAIN, JMY, KAT5, KDM7A, KIF1A, KLKB1, KMO, KNG1, LAMB1, LAMP5, LBP, LCAT, LCOR, LPA, LPIN1, LUM, MANF, MARK1, MASP1, MBL2, MCM9, MMP28, MRS2, MTA1, MTX3, MUC16, MYH10, MYH9, MYO5C, NALCN, NAV3, NBR1, NCOA3, NEK2, NOD2, OLFM4, OPHN1, ORM1, PADI3, PARD3, PCCB, PCID2, PEBP1, PHEX, PI4KA, PLCB1, PLD5, PLTP, PON1, PPBP, PRAG1, PRDM5, PRG4, PROC, PROS1, PROZ, PRPH2, PSME4, PZP, RASIP1, RBAK, RFC1, RGS8, RLF, RPIA, SAA1, SAA2, SAA4, SALL2, SCN2A, SELENOP, SELL, SERPINA1, SERPINA10, SERPINA3, SERPINF1, SERPINF2, SHBG, SLC25A6, SLC2A4RG, SMG5, SMYD2, SOS1, SRCAP, SYDE2, TBR1, TERT, TET1, THRB, TLE2, TSEN2, UGT8, UHRF2, UNC79, VWF, WHAMM, WWOX, XDH, XIRP2, XPNPEP1, YAP1, YLPM1, ZACN, ZGRF1
Column: 42255_2024_1185_MOESM4_ESM.xlsx-fig3b-protein

Genes (13): AHSG, APOA4, APOC1, APOL1, AZGP1, CD5L, CYP21A2, ERVMER34-1, GREM1, IGFBP3, SERPINF2, THRB, VWF
Column: 42255_2024_1185_MOESM4_ESM.xlsx-fig3b-label

Genes (9): APOA4, APOL1, CD5L, ERVMER34-1, FN1, GREM1, SERPINF2, THRB, VWF
Column: 42255_2024_1185_MOESM4_ESM.xlsx-fig3c-label

Genes (14): A1BG, APOD, APOH, C4BPA, GREM1, ITIH4, KLKB1, MBL2, PZP, SAA4, SELENOP, SERPINA1, SERPINF1, XPNPEP1
Column: 42255_2024_1185_MOESM4_ESM.xlsx-fig3d-label

Genes (9): APOD, APOH, AZGP1, KLKB1, PZP, SAA4, SERPINA1, SERPINF1, XPNPEP1
Column: 42255_2024_1185_MOESM4_ESM.xlsx-fig3e-label

Genes (29): ACD, AHSG, APOA4, APOC4, APOH, CD5L, CYP21A2, FNIP2, GFI1, GREM1, HBB, IGF2, IGFBP3, ITIH3, KLKB1, LBP, LCAT, PON1, PPBP, RASIP1, SAA1, SCN2A, SELENOP, SERPINA1, SERPINF1, SERPINF2, THRB, TSEN2, XPNPEP1
Column: 42255_2024_1185_MOESM4_ESM.xlsx-fig3g-protein

Genes (30): ACD, AMBP, APOA4, APOB, APOC1, APOC4, APOH, APOL1, APOM, CIITA, ERVMER34-1, FN1, FNIP2, GFI1, GREM1, IGF2, IGFBP3, IGLL1, ITIH3, JMY, KLKB1, LCAT, RASIP1, SAA1, SERPINA1, SERPINF1, THRB, UGT8, UNC79, XPNPEP1
Column: 42255_2024_1185_MOESM6_ESM.xlsx-Sheet1-Protein

Paper: PMC11774760
